Source: Rummagene, which extracts columns of genes from supplementary tables. Genes are given as human symbols even where the study used another organism, and not in the table's order.

Genes (13): COL1A1, COL1A2, CPM, CTNNB1, EPCAM, GAPDH, HOPX, IL11, NKX2-1, SFTPB, SFTPC, SNAI1, TWIST1
Column: 41420_2021_439_MOESM2_ESM.docx-0-Genes
Caption: GAPDH. The primer sequences for human and mouse genes are listed in Supplementary Tables **1**  Supplementary Table and Legends

Paper: PMC7961057
